Source: Rummagene, which extracts columns of genes from supplementary tables. Genes are given as human symbols even where the study used another organism, and not in the table's order.

Genes (25): WNT2B, RPSA, WNT3, MET, DAAM1, ACTR1B, NSF, INA, RSPO3, THBS1, BLNK, NT5C2, FOXO3, ADGRB3, IGFBP7, CYBB, ASTN1, CDH2, ST7L, AS3MT, EIF2AK4, SALL1, ALDH5A1, ALOX5, CHL1
Column: fnins-17-1172779.pdf-1-NT_genes

Genes (9): SYN2, SLC6A4, FMR1, BDNF, SYT17, PTCHD1, SCN1A, TSC1, GABRB1
Column: fnins-17-1172779.pdf-1-Autism_genes

Genes (12): ROBO2, THBS3, FGFRL1, ANK3, FOXO3, SEMA3A, DAAM1, RSPO3, ZNF804A, NAV2, NSF, ZIC4
Column: fnins-17-1172779.pdf-2-NT_genes

Paper: PMC10347684
